Paper: PMC6850303
Gene lists read by software from the paper's tables and supplementary files (Rummagene). Names were converted to human gene symbols, whatever the organism studied; row order is not kept.

Column: PCMR-32-634-s004.xlsx-changed_genes-Differentially_expressed_genes_in_recessive_red_feathers_as_determined_by_RNA-seq
Caption: downregulated and 25 upregulated genes (FDR ≤ 0.05). (Figure 2, Supporting Information Tables S3, **S4**)  Click here for additional data file
Genes (173): ABCB5 ABHD2 ADAMTS3 ADAP1 ADIPOR2 AIFM2 ALDH3B1 ALX1 AMPD1 ANKH ANKRD9 ANXA8L1 APOH AQP9 ARL10 ATL1 ATP2B2 ATP6V0A1 BACE2 BCHE BMP6 BRINP1 BTBD8 CALB2 CAT CCDC40 CCDC82 CCN2 CDH6 CDR2L CHRM5 CHST10 CLCN3 CNTN2 COL8A1 COQ8A CP CPE CRP CTSA CUBN CYSTM1 DIP2C DPYSL2 DSCAM DUOX2 DUSP6 EDIL3 EFNB2 EGLN3 ELAPOR2 ERO1A ESPN ETNPPL FAR2 FARP1 FBXL7 FKBP15 FLT3 GAB2 GALM GALNT1 GATM GJB1 GLT1D1 GMPR GPM6B GPR137C GSG1L GSN GYPC HACD1 HEPH HEY1 HPGDS HPS3 HPS5 HPS6 HS1BP3 IL13RA2 IL16 KCNIP1 KCNK2 KCNK5 KIAA0586 KIF24 LAYN LIPC LSS MAP3K5 MEI4 MEIKIN METTL14 MITF MLANA MPPED2 MSX1 MTFR1L MYLK NARF NCALD NELL2 NOL4 NR4A3 NT5DC3 OTOP2 PACSIN3 PAPSS1 PARN PDE10A PDE8A PGAP4 PHYHD1 PICK1 PIK3R4 PIKFYVE PKIG PLCD1 PLCE1 PLCL2 PLEKHD1 PLEKHG1 PLOD1 PMEL PPM1H PREX1 PRUNE2 PSPH PTH1R RAB20 RARB RASGRP3 RASSF2 RAVER2 RNF223 RPS6KA2 RXRG SCAF11 SCIN SEMA3D SLC17A9 SLC1A4 SLC24A5 SLC26A11 SLC37A2 SLC6A17 SLIT2 SOX10 SPG21 ST8SIA1 ST8SIA3 STOM TBX2 TECPR1 TENT5A TIMP2 TMEM132C TMEM63C TMSB4X TPD52 TRIB2 TRUB1 TSPAN10 TSPAN7 TTC19 TTC8 TYRP1 UGGT2 UPK1B VAMP3 VAT1 WASF1 ZFAND2B
